Gene lists read by software from the paper's tables and supplementary files (Rummagene). Names were converted to human gene symbols, whatever the organism studied; row order is not kept.

Genes (7): NECTIN2, XRCC4, LIPC, MTHFD2L, APOC1, APOB, APOA5
Column: btu140.nxml--Locus
Caption: the NFBC1966 data, one gene at a time, using the Bayesian reduced rank regression. **Table 1**  Summary of results from the genome-wide analysis of the real dataPairwiseLIPCAPOC1PVRL2APOBAPOA5SPIRE2aXRCC4DTNBaMTHFD2L

Paper: PMC4080737
